Paper: PMC8960062
Gene lists read by software from the paper's tables and supplementary files (Rummagene). Names were converted to human gene symbols, whatever the organism studied; row order is not kept.

Column: DataSheet1.docx-6-ID_GO_0031012_Name_extracellular_matrix
Caption: Click here for additional data file
Genes (64): ACAN ADAMTS1 ADAMTS3 ADAMTS5 AHSG AMBP APOA1 APOC3 ASPN AZGP1 BGN CASK COL13A1 COL14A1 COL15A1 COL18A1 COL1A1 COL1A2 COL3A1 COL5A1 COL5A2 COL6A1 COL6A2 COL9A2 COL9A3 DCN ECM2 FBLN1 FBN1 FGA FGB FGFR2 FLRT2 GLG1 GPC3 GPC4 HAPLN1 ITGB1 ITGB4 LAMA4 LAMC3 LEFTY2 LTBP4 LUM MATN2 MFAP2 MFAP4 MMP11 MMP2 OGN OMD PCOLCE PTN RELN SERPINE2 SOD3 SPON1 TGM4 TIMP2 TPSAB1 TRIL VCAN WNT4 WNT5B

Column: fgene-13-824922.nxml--Gene
Caption: had one or more occurrences of the RUNX1 matrix in their respective promoter regions (**Table 3**)  ECM genes upregulated in trisomic hearts with consensus sequence for RUNX1 matrixWNT5BECM2COL6A2C1QTNF3GPC3AMBPAPPFGBPTNTGM4ADAMTS5GPC4ITGB4COL9A2CASKCOL18A1LEFTY2FGFR2MMP11FLRT2ADAMTS3COL3A1TIMP2DCNADAMTS7COLEC10BGNWNT4LUMHAPLN1SPON1COL5A1TRILCOL1A1MMP2MATN2FBLN1COL9A3VCANGLG1ACANCOL1A2COL13A1COL14A1APOA1ASPN
Genes (46): ACAN ADAMTS3 ADAMTS5 ADAMTS7 AMBP APOA1 APP ASPN BGN C1QTNF3 CASK COL13A1 COL14A1 COL18A1 COL1A1 COL1A2 COL3A1 COL5A1 COL6A2 COL9A2 COL9A3 COLEC10 DCN ECM2 FBLN1 FGB FGFR2 FLRT2 GLG1 GPC3 GPC4 HAPLN1 ITGB4 LEFTY2 LUM MATN2 MMP11 MMP2 PTN SPON1 TGM4 TIMP2 TRIL VCAN WNT4 WNT5B
